Paper: PMC10821689
Gene lists read by software from the paper's tables and supplementary files (Rummagene). Names were converted to human gene symbols, whatever the organism studied; row order is not kept.

Column: BC-9-228.nxml-Table_2-Genes
Genes (8): AURKA, CD84, CENPF, EXO1, KNSTRN, MCM3, OIP5, RAD51
